Source: Rummagene, which extracts columns of genes from supplementary tables. Genes are given as human symbols even where the study used another organism, and not in the table's order.

Genes (267): KANSL3, STC2, MTUS2, CYP3A43, MGST1, PRSS2, TRAF4, PHYHIPL, PRSS1, GFI1, BCL11A, DNASE1, TRIM50, KRT8, PPIF, KCNN2, SLC66A2, CAMK2N2, NID2, CCNO, COBL, KIAA1217, CPA1, SSTR1, ERBB3, MCTP1, TRIM3, FGF10, CAPN11, CAP2, PHACTR1, HPN, C3orf52, WDSUB1, NTN4, BRSK2, TMBIM1, ADAMTS19, GALNT3, ESRP2, PRSS12, SPRY2, DOC2B, KCNJ8, TBC1D2B, CTRL, CTBP2, SPC24, SNTB1, CXXC4, DLG2, PNLIPRP2, IFRD1, SLC25A22, PLD6, SORBS2, CLPS, PVALEF, SLC7A8, UPK2, EPHA7, GLS2, ALOX5, RASSF4, WBP2, ABCC8, SGO1, SEL1L, GDF6, AMOTL1, EVA1A, CAMK2B, ABHD15, SLCO2B1, SPTAN1, ACSM3, KDM8, ZMIZ2, CELA3A, MTMR7, ANKRD62, ZMAT4, TIMP2, FGF9, PNPLA2, FZD4, DSG2, PLA2G1B, TRMU, PPIL2, NR0B2, PCK2, RIMS1, BHLHA15, CYP27B1, UCK2, PTF1A, VSNL1, BANF2, SMIM39, HHIP, EGR2, PHGDH, HTR1A, RNF212, WDR91, RAD51B, MKNK1, KCTD1, REG1A, SIX2, SPINK1, GGACT, SIVA1, KCNV1, ZMIZ1, SKIL, GAS2, PRKCH, DSP, RBPMS, ANPEP, TTC7A, TRIB1, ASCL5, LRAT, MVP, C2CD4B, NXN, FITM1, SLC13A1, ASNS, MT1H, RBPJL, OLFML2A, UBE2D4, NIT1, C13orf46, NOSIP, CELF5, PRSS3, ARHGEF40, ZNF804B, MYO18A, GATA4, DPP10, INHA, SCN9A, ANO4, ENKD1, MECOM, UST, LPAR3, CPNE6, SLC7A11, MYLK2, CNDP2, TCHP, NIN, CHLSN, GVQW3, SLC30A2, CELF4, RPH3AL, HEY2, SEMA6A, ZMYND19, TGIF1, CTDSP2, VLDLR, ARMH2, NDRG4, TPST2, BEGAIN, ADGRV1, CREB3L1, MPRIP, FLNB, ALDOB, SMAD3, ADGRG1, PNLIPRP1, AQP8, TBCD, SPSB4, C8orf34, MSRB1, CYFIP1, CLIP2, PEX5L, RAI14, RAD51AP2, MYLK, MOK, RAPGEF5, CLDN4, CHSY3, RABGGTA, FBLN5, CNGB3, ERP27, LTF, IGSF9, SLC4A2, DDIT4, RAB27B, PEBP4, AP5S1, SLC43A1, PPM1B, CPB1, PDZRN3, ARRB1, CLDN3, XKR4, FRMD1, MBOAT7, PLSCR4, TECPR1, ANO5, SPX, BOC, KLK1, CELA3B, MAPKBP1, SYBU, QSOX1, GOLGA8B, SLC1A2, CALML6, INMT, EPO, DHRS12, LRATD1, PCMTD1, BTC, NRCAM, HS6ST3, GALNT17, NDUFAF6, KCNMA1, FOXP2, RAPGEF1, SLC39A5, ANK2, PRKD1, SLITRK1, HSD17B13, SLC4A4, MAT1A, GATAD2A, POU2AF1, EPHX1, SCOC, PPM1L, IMPA2, CTRB1, FREY1, ARHGEF4, COMT, SYCN, LARGE2, TNS1, RNF186, SBF1, VILL, MICAL2
Column: CTM2-14-e1595-s005.xlsx-subcluster_promoter_genes-Cluster_0

Genes (34): HEG1, HDAC7, PLCH1, SLC2A9, TRPV6, FMN1, RGR, MYO10, TNS1, SIM1, KRABD3, RFX4, PCDH1, SYNPO, NXNL2, PECR, SORBS2, ADAMTS9, FRMPD2, USP2, PKD1L1, PCDH17, MCF2L, LAMB1, POR, HOGA1, PNLDC1, DPYSL2, CNTN4, SSPN, ZNF827, WNK2, DMD, LOXL4
Column: CTM2-14-e1595-s005.xlsx-subcluster_promoter_genes-Cluster_1

Genes (24): CD69, TXLNB, ICAM2, TIGIT, CELF2, GM2A, ARHGAP15, CYTIP, ARHGDIB, ARHGAP30, RGS1, RUNX3, SLC6A6, GNG2, CXCR4, CYFIP2, SELPLG, ARSG, RPL39L, H1-3, ST8SIA4, TRAF3IP3, H2BC10, RCSD1
Column: CTM2-14-e1595-s005.xlsx-subcluster_promoter_genes-Cluster_2

Genes (547): KCNE3, ELL, PHKG2, KIAA1671, PKN2, EML2, SGSM2, SPATS2L, SCMH1, PGCKA1, GNA15, FXYD2, GCNT3, B3GNT3, TRIM15, IFNAR2, COL22A1, TGM5, LTBP1, VANGL1, SPATA12, CNGB1, VSIG2, KCNN4, POR, APPL2, VPS28, CATSPERG, MSI2, EPS8L3, SMIM32, CAPN5, USP40, LIPG, NCOR2, SACK1A, TRIM55, VAC14, KRT8, ASCL2, ARRDC2, SCNN1D, AGAP1, GRB7, FGFR4, ANKRD10, CTNND1, TTLL6, TMPRSS3, GNA12, PHYHIP, SLC52A3, EHD1, FLII, S100A16, MICAL1, ASCC2, LHFPL5, TRIM47, SPINT2, MYBBP1A, RHOB, ADAMTS9, MICAL2, PITX1, SFN, AHNAK, LDLRAD1, HRH1, COQ8B, SHH, KIAA0513, CAPG, RASGRF1, TBC1D22A, NRP1, MGAT3, CRISPLD2, CTSV, GALE, XDH, ABR, PXN, JUP, CTNNBIP1, ENO1, PLA2G3, USH1C, MIDEAS, CD68, SLC5A10, RNF223, CAPN8, HOXC9, FAM3D, AUTS2, RINL, MUC20, ALDH3B2, FBXW10B, PER1, EVPL, POU2F3, CTTNBP2NL, LGALS9, TKT, VEGFA, TANGO2, GNAI2, DPP9, PPP1R3G, TMEM265, VPS13D, CRTAC1, STOX2, ARHGEF1, PSCA, VTCN1, MISP, ATP2C2, INF2, CARD10, ALS2CL, XXYLT1, SMARCA4, AHCYL2, ZG16B, DMWD, BMP4, CSNK1D, DPY19L1, CIROZ, SLC6A6, ZNF341, COL16A1, CYP3A5, CAMK2N1, MCF2L, NWD1, PMEPA1, GJB3, CORO1C, LYPD5, GSE1, S100A2, ARHGAP26, INTU, CCHCR1, EFNA3, TPM4, ZNF527, TRIOBP, IKBKB, RNF39, ENTPD6, ATP2A2, TMOD3, ABCC3, DNAJB1, FOXA3, GRAMD1B, AP2S1, SLC16A3, FANCD2, MED24, SEMA4D, S1PR4, ZNF33B, MUC1, PLEKHG3, DIAPH1, ARAP3, ACTB, XRCC3, PRSS16, IFT172, C3, CCDC12, SLC45A4, ACTN4, CAPS, TTYH3, ETFB, NAPEPLD, MYEOV, GRIFIN, HAVCR1, MAD1L1, CIMIP2C, HR, CELSR1, SIGLEC15, VPS72, MSLN, GDPD4, RALB, CLDN18, MUC3A, SIRT5, DOCK6, ANKFN1, BAIAP2L2, DGKD, SAP30BP, ADAP1, FBXO46, IL1RN, CLCN2, PLA2G4B, HELZ, LYPD8, TMEM43, EEPD1, PDZK1IP1, ALDH18A1, PPP5C, PTPRH, AGAP3, LMNA, ERN2, CTSB, CLPTM1L, SUPT6H, SLC45A3, ZC3H4, ADRA2A, DBNL, VOPP1, PLEKHN1, CCDC88C, DGAT1, TMC5, RDH13, AHNAK2, PKP3, GNAL, TMEM184B, FOXL1, GUCA2A, SQSTM1, RNPEPL1, ZFP36, ANXA2, EPHA2, NRP2, RUNX1, ANPEP, ARHGAP27, RHPN2, AHDC1, KIAA1217, TACC2, EVPLL, GMDS, GPX2, DTX4, GPR153, AKT2, ANO1, ZDHHC18, S100A6, PITPNM3, VASP, GSG1, FMN1, TOR4A, FOSL1, TLDC2, ATP6V0A1, ATP6V0D1, BIN1, TRAPPC12, CBLC, HMGA1, NPC1L1, HNRNPL, ULBP3, ECSCR, IL4R, GABRP, KRT15, NIBAN2, RASAL1, LCN2, SLC17A9, CIZ1, ATN1, CYP2B6, S100A11, PRMT7, CEBPG, PFKP, SACK1E, EVI5L, GFUS, TCF20, ZNF440, FXYD3, CAMKK1, C19orf33, NAPRT, IRF2BP1, LEMD1, FOS, LAMC2, ACSS1, CRYM, ABCB9, PLCG2, GGN, LIMA1, OLFM4, RARG, CRACDL, CLDN9, CREB5, MALL, PLAAT2, PPP1R1B, RSPH14, NANS, FAIM2, ENKUR, STK40, CAPN12, PLA2G2E, NECTIN2, FDFT1, DENND3, RAC1, TRIM2, ISG20, HS3ST5, PIK3C2B, SBF1, PCDH1, CRIM1, SULT1C2, GSN, MYO5B, TJP3, ATAD1, NSMCE2, BDH1, CAST, LAMA5, SEPTIN9, LPIN2, TRIM25, GRAMD1A, ANKS6, OSBPL7, PSORS1C1, DDA1, LOC112268067, RAB17, IBTK, ZC3H12A, PIP5K1B, GUCD1, AMN, CRYBG2, ACTG1, ITGB5, PIGT, RND1, PTPRE, CHIC2, PLPP2, EVL, LDLR, TMEM45B, GPR35, ZBTB38, LCP2, CYP4F3, ZDHHC7, CGN, LAMA3, PITPNM1, AACS, MUC5B, POLD4, PRICKLE2, TRIM29, C6orf132, CUX1, FA2H, SPNS3, ST6GALNAC4, MYO15B, ZNF585B, PRDM16, SERPINA1, TMPRSS5, BIN3, CFAP73, METTL2A, BAK1, RNASEH1, BCL11B, B3GNT8, CAPNS1, SCNN1A, TENM2, HM13, UQCC1, CLIC1, RHBDL2, UCKL1, IL1RAP, WDR1, B3GALT4, ATOX1, EFNA5, PSMG3, IQGAP3, SIPA1L3, UNC93B1, C1orf226, ARRDC1, CTSE, AKAP1, MTRFR, PRICKLE4, IL6R, MYH14, TRIP6, ADGRB2, STK11, DDR1, SGMS2, CSNK1E, CFB, MZB1, VPS53, ABCA2, PIWIL1, OASL, ADGRF1, EHBP1L1, TMEM219, MLPH, ZBTB7C, ALDH3B1, STON2, CPEB4, KLHDC8A, EDN3, CRTC1, IGSF9B, TMPRSS4, GPAT4, CDK5RAP3, SBNO2, ZBTB7B, INPP5D, RNF215, C15orf62, GTF2I, RAI1, CALML4, PLEKHS1, MYOM3, LOC102724877, PCSK6, RGS3, TRAF7, RAPGEF4, CHD2, S100A14, S100P, CFAP298-TCP10L, GDF15, MATN2, GJB4, TRAF2, VWA3B, SH2D3A, LGALS4, PLXNB2, PLEKHG6, SLC2A1, CDH23, STX1A, SYNJ2, PRDX5, SLC16A5, BAIAP2L1, TMEM92, FAN1, GALNS, EVA1C, POMGNT1, SUN1, MAPK3, BAIAP2, ENC1, HDAC9, PKDCC, NQO1, CDC42EP1, SLC5A1, SLC22A5, MCFD2, SLC16A4, KLHDC7A, RAD18, TTC39A, LDLRAD4, SH3TC1, CYP4F12, GATAD2A, CCDC85C, CXCL16, MUC2, PLEC, SLC19A3, ATP13A4, FUT3, TRAK1, TSC2, VILL, ZMYND8, CANT1, DMPK, GIPR, KDM4B, RNF183, TM4SF5, CRACD, CDHR5, B4GALNT3, SHF, RIN2, TSKU, PLEKHG5, LENG9, MYO7B, DOK2, AQP5, CRTC3, CUL3, QPCTL, PDE9A, CD82, PTPRF
Column: CTM2-14-e1595-s005.xlsx-subcluster_promoter_genes-Cluster_3

Genes (575): PRR5L, DLG4, PPP1R3G, PRKCZ, MRPS24, WARS2, YPEL4, PTCH2, EEPD1, TRIL, BMP1, SLC43A3, PLXNA2, SYNE1, AKNAD1, PBX1, PLAT, IL36R, LRRK1, GSTM5, CACNA1C, SMIM3, SMTN, IGFBP7, PER1, PLEC, SPMIP3, IFI27L2, PCSK5, PMP22, ADAMTS10, RASGRF1, GPBAR1, WWTR1, GFPT2, SH3D19, ZNF660-ZNF197, SRPX2, ASAP3, LMOD1, MIDEAS, DAPK3, PRX, NDE1, PRKCE, POP1, VASH1, NHERF2, DNMBP, PDZD7, SMYD3, AKNA, MBP, CCL2, CABP1, PPARG, CLEC11A, MYOF, PHF20, ZDHHC19, PDGFC, GPNMB, DUSP22, MT2A, C1S, MARCHF2, ASPSCR1, ATP9B, LGALS1, CALHM5, CYGB, SYTL2, KLHL40, SSBP4, AKAP13, KIAA2012, ISL2, ASPRV1, ASS1, SCRG1, DIAPH1, ZSCAN1, VILL, LY96, SLC43A2, PXDC1, MORF4L1, TGFBI, BIN1, LAMA2, SLFN12, ACSL1, RNF122, FAM53A, RUSC2, TAMALIN, APBB2, IL1R1, NNMT, ZFHX4, PLTP, FBXW7, SEMA5A, RAD51B, OSBPL5, ATP6V1E2, CMYA5, ACAP3, AXL, RASSF1, DPP9, BHMT2, SNX27, SARM1, RARRES1, TCAF1, ALOX5AP, CRADD, GNAO1, TJP2, FRY, H1-1, ANKRD28, BAIAP2, ANKRD33, EFS, ANXA11, ENG, LTBP1, UTP25, LRCOL1, PKD1L2, ZBTB38, COL8A1, SMYD4, COL6A3, PSORS1C1, EMP3, SHANK2, EMILIN1, CCR10, SASH1, TRIM66, RCC2, PPARGC1A, KIAA0930, LETM2, THBS2, PRKCH, LTBP4, CDK5RAP2, LDB2, HROB, MACF1, NHEJ1, LDLRAD4, CNOT8, SSC5D, XAF1, SLC25A42, MAP1A, SLC34A1, CDH23, PAX8, SNX29, ARHGEF2, PLAU, TGM3, ACTA2, SNAP25, FHL3, GASK1A, EMP2, MTHFR, SYN3, ZNF582, GNG8, SMG6, LSMEM1, RTEL1, IWS1, SH3PXD2B, GNA12, MYL9, CAMK2N1, FBXW10B, CMTM3, ARF3, ADTRP, ABCB8, ADAMTS3, FADS2, TMEM219, AHNAK, B3GNT9, ADAMTS9, SSH1, SPATA13, SQOR, IGF2R, TRIO, PCDH18, CRISPLD2, ASAP2, RASSF2, TYMP, NFIX, TMEM200B, CAB39, HRH1, ARHGEF25, CREB5, C11orf68, NEDD4L, TANC1, TACC1, SYNPO2, EMILIN2, AHNAK2, MAP3K11, BRF1, CDC42EP5, A2M, EXPH5, CCDC89, VGLL4, RAB34, TBC1D2B, TFAP4, RASSF5, SLC2A5, MAP3K6, SUSD1, PACS1, HNRNPL, FAM240C, COL1A2, MICAL2, PRTG, MNMIP1, XYLT1, EVA1B, TPRG1, GARNL3, SEPTIN9, PRPF18, PHLDB1, F2R, SERPINE1, IL4I1, MAST2, NFIC, AKAP12, CNRIP1, SH3BP1, NGF, RFX8, PDGFRB, ST3GAL1, FBXL13, ATOSB, GGN, CSF1R, NID1, TXNDC15, MAEA, LURAP1, MUC12, CDKN1A, ZIK1, FAM180A, ITGAE, ARID5B, STAB1, NAALADL2, IGDCC4, NDST1, TIMP3, ALS2CL, PTP4A2, MCC, PPP2R1B, AFAP1, CSRNP1, ADGRL2, STING1, ABCB9, SPAAR, CCL20, MFAP4, WWC1, ITGA9, WDR1, PTPRN, FAM43A, ATG13, RBMS2, ARRB1, MEX3B, IRF7, SYT11, MICALL1, SLC15A3, INPP5F, DKK3, GAS7, P3H4, HSPB8, FOXF1, KIAA1755, SIAH1, ATP10A, MAF, KCNN4, ITGB5, TNNC2, TPM4, LRRC17, RILPL1, PCBP3, ANKRD11, UPP1, LIMK1, SEPTIN11, TBC1D14, MMP2, PIP5KL1, TMEM273, KLF17, CHFR, SH3PXD2A, C19orf81, MMP19, MMP17, SPARCL1, PGS1, C1R, TRAPPC12, MYOZ3, PCDHGC4, ZNF808, STON1, NCOR2, WIPI1, ERCC1, TSPAN18, FXYD6-FXYD2, ARHGEF40, SLC25A48, DPYSL3, COL5A1, TPM2, AP2M1, ZFP82, CD300H, HEBP1, ELOVL5, CYBRD1, SLC2A14, ZNF699, CYFIP2, GLIS3, MX2, ABCC2, SPARC, LAMB1, RHOJ, NPAS4, PPP1R15A, ZNF521, SYNPO, OLFML3, ZNF99, PRCD, JAK3, SLIT3, LMNA, RCN3, TMEM240, EPS8L1, NKX2-3, GLIS1, CLN8, HOGA1, CFAP161, CAVIN1, ATP6V0A1, ENPEP, COQ8B, PDLIM1, FSCN1, MGP, LAMA1, DPYSL2, DZIP1L, ZFP36, SLC16A3, TMEM158, ANGPTL2, RGS4, ADCY7, IFT122, ZNF677, COL6A1, FBLN2, NSMAF, GPR153, PDXK, IFI16, ZCCHC24, FAM184A, HS3ST3A1, CAMK2B, FNDC3B, LYST, CES5A, TRIM8, TBC1D1, ITGA5, PGM3, GGT5, SLC25A25, PPP1R18, RNF207, SLC22A5, EPHX3, FGF1, BEST1, EEIG1, PHC2, SPACA6, LIMA1, TBX3, POU2AF1, CSMD2, SVIL, CIMAP1B, JAM3, PLEKHO1, FOXP1, HGF, SLC39A14, EBF3, PTCH1, METTL2B, MTA2, NCOA7, TUBA1A, KCTD2, KCTD10, IL4R, MOV10, ARMC2, MAP1B, FAP, ID3, HDGFL3, UHRF1, GLRX, BORCS7, SEMA5B, IGF1R, CLU, SLC1A2, IL11RA, USP42, PIMREG, SLC12A8, VDR, ABHD12, PTPN6, ADPRHL1, TNXB, KIAA1614, TNS1, HTRA3, ELAPOR1, NIBAN2, RREB1, CYP27A1, PTGIR, TUBB3, ADAMTS12, ANK2, ADAMTSL4, PTK2, PLEKHA7, ZNF135, AMPD3, GAS6, TMEM87B, CCN4, CREB3L1, PLB1, C1QTNF5, C11orf96, GPR173, RAB11FIP5, COL16A1, NFASC, RSPH14, TGFB1I1, CTSB, HDAC5, NLRP1, SLFN11, WTIP, CAMKK1, NUDT1, WDR27, RUFY3, EPS15L1, HOXA5, ZNF432, PTPRE, CELSR3, NIBAN3, DLC1, HES4, TAGLN, MYO1B, DZIP1, NEK6, KIAA1217, RNF214, U2AF2, SHC1, AMPH, TRAP1, NREP, CD276, RNASEH1, MAP3K12, ZNF471, LHFPL2, ST6GALNAC4, PDLIM7, MYEOV, PRICKLE2, RIN3, GSN, ZBTB20, CDRT4, HSD17B12, LRRN4CL, SORBS3, INPP5B, ARFRP1, CAPN2, PHLDA3, FLNA, MYADM, MED16, HOOK2, BNC2, VCAN, C1QTNF1, TGFBR3, SLC2A3, RYR2, CTTNBP2NL, TXLNB, EMP1, HAS1, LBH, MARK3, H2AC14, WDR81, CP, FAXDC2, PHYHIP, RFX2, PHTF1, NMT1, ITGB7
Column: CTM2-14-e1595-s005.xlsx-subcluster_promoter_genes-Cluster_4

Genes (381): KMO, ZNF432, CMKLR1, RASSF5, TRIM38, PLEC, TMEM273, FKBP5, SDE2, ZNF296, RPS16, C1QB, MLPH, FAH, LYL1, HLA-DMB, GMFG, RAB42, FUOM, PPCDC, RAB27A, NSMAF, HTT, DENND1C, MRC1, TMEM229B, DNAAF9, FAM53A, BRF1, LAMA2, HCLS1, CNIH3, CSF2RA, ARHGEF2, SIRPB2, ATP9B, HECW2, ACSL1, MIDEAS, H2BC10, NCF2, XRCC1, MAPK10, PTPN6, AFMID, RGS12, SEPTIN9, ACIN1, SLA, AKNA, ASPRV1, SCIMP, ARHGAP25, TMC8, RGS3, SLFN11, NINJ2, H4C9, MOB3A, GSN, PRKCZ, DPYSL3, ZNF263, ADSS1, CYTIP, TNF, SH3BP1, EPHX3, XRN1, EXOC3, PTP4A2, PHTF1, NFIC, CLN3, CTTNBP2NL, TNFSF9, FYB1, PILRA, ARAP1, SUCNR1, PTCH2, FAM78A, APOL4, ADGRE2, EVL, VAV1, BEAN1, SLC8A1, CTTNBP2, ADAP2, CCDC146, CHST15, ALK, BAIAP2, MYLK, TBC1D22A, METTL22, TMED10, RASGEF1B, RAB24, EFHB, WARS1, MICAL1, RASSF1, A2M, SLC15A4, RASSF2, MBP, GPNMB, QTGAL, ENG, FOXP1, SEC14L1, AMPD3, VILL, NR4A1, DUSP7, CD300A, H2AC8, CD22, ADORA3, RCBTB2, WDFY4, CYTH4, RHOF, NCOR2, GNB4, CTSE, TMEM71, NCKAP1L, SDCCAG8, RIN3, SCAMP2, PMFBP1, KCNAB2, RFTN1, NIBAN3, VASH1, CPNE4, ATP6V1E2, MARCHF2, SLC16A3, SP140, TMIGD3, RGS10, GNA15, MRTFA, CD300H, CIITA, PRXL2B, PDE1B, SLC38A10, CDC42SE2, HCK, P2RX7, THBD, SLC43A2, LCP2, ADAMTSL4, CRTAP, LITAF, VSIG10L, ALOX5AP, AVPI1, CLN8, SLC9A5, HLA-DRB1, ITGAX, A1BG, CD72, EIF2AK1, PREX1, CEACAM21, RFX2, FRMD4A, RABEP2, GRAMD1B, DUSP22, NUP210, GRK2, LILRB3, H3C6, BBS5, NLRP1, SLC16A5, CD86, IKBKB, CD33, PTPRE, APBB1IP, IL2RB, TMEM140, PLAU, PARVB, CTNND1, OASL, ACSF3, DUSP5, LTBP4, NSFL1C, HLA-DQB1, DCTN4, SIGLEC6, IFI16, H4C6, RGS1, SLAMF8, MEX3B, LAIR1, ARL11, TLR1, NDE1, GNA12, IL21R, TRIM69, TYROBP, SLIT3, SIGLEC10, HINT1, FBXW10B, CCL25, TRAF3IP3, CCL3, TOGARAM2, PPP1R15A, PGD, CCDC13, HLA-DOA, GNPTAB, SYT11, RNF213, PRDX1, XCR1, SYTL3, SLC35B4, POR, CD4, OR2B11, PHC2, ELK3, SPATC1, RAC2, BEST1, TMEM230, KLHL6, TREM1, MX2, CSK, NLRP3, CPNE9, LRRC27, CD300C, ACTR3, WDR1, ESR1, SLCO3A1, FANCA, AXL, PLEKHA7, RAB31, SAG, ANKRD33, CELF2, EEIG2, OAS2, PECAM1, SSH2, CAMK2B, TFEB, ST6GAL1, CXCR4, GUSB, AKAP10, LOC112268067, C5AR1, ZNF385A, CAPG, PPP2R5C, ADCY4, GASK1B, PDSS1, SDSL, ABR, C1orf162, FCHO1, PRKCB, PMP22, NCF4, RPS6KA1, ADTRP, ANP32A, FMNL1, TNIP2, RMC1, CD74, ARSG, MAD1L1, PCOLCE2, HCST, LOC112267968, APBB2, GLRX, STARD13, NOD1, TNFAIP2, SIGLEC1, CREM, BCL2A1, FTL, ATP2C1, BACH1, CYRIB, CD68, TBCD, CHD7, UST, VAV3, SAMD4A, IRF7, NUDT1, GIMAP5, STK10, DAGLB, LSM10, SYNJ2, LAPTM5, ARHGAP26, ADCY7, SLCO2B1, JAK1, LGMN, PPEF2, RASGRF1, ARHGAP30, RUNX3, ADAP1, SMYD4, CYBRD1, HLA-DPB1, AIM2, CERS2, SLC6A6, TM6SF1, GPA33, RIN2, ITGA5, MACROH2A1, AMPD2, POLM, SLC11A1, LSP1, LPAR5, SLC43A3, RNF166, PEAK3, GPR35, SLC2A3, MIA, WIPF1, TIMP2, SELPLG, SLC38A12, SKI, HLA-DPA1, CHID1, CYB5R1, GFOD1, SH2D3A, SORL1, ASAH1, FAM184A, FNIP2, IL6, FKBP15, GM2A, IFITM3, SUSD1, GPR153, SLC1A2, SUPT4H1, SEMA4D
Column: CTM2-14-e1595-s005.xlsx-subcluster_promoter_genes-Cluster_5

Genes (466): MARCHF4, SPIDR, MYOM1, WWC2, MCUB, AMER3, ATG9B, TECR, STX1A, SIPA1L3, TIAM1, SGCE, CHFR, SLC6A17, UNC79, SCG3, DCLK2, MAPK10, AK9, DCHS2, PAM, MARCHF3, C8orf88, SLC39A14, PKIA, OGDHL, LDLRAP1, PRICKLE2, CAMKK1, PRKAR2B, FOXK1, NOD1, CCDC9B, PDZD2, MTMR7, SNAP47, SYBU, GRIK2, CERKL, AMPH, ASB4, LRCH1, SCG5, FADS1, ACLY, NOSTRIN, NT5C2, C10orf53, PLCB4, NFASC, NEUROD1, DHRS3, DLG4, MAPK8IP1, SH2D3C, NRSN1, GPR6, ZDHHC1, KANSL3, CARS2, NMNAT2, LDLRAD1, PREX1, TNRC6A, C12orf75, TMEM240, RUNX1T1, DUSP26, CDO1, PAX6, RGS4, SLIT1, REC8, MCF2L2, ELOVL4, FOXN4, VWA5B2, C6orf58, NPC1L1, DPY19L2, NDRG4, NCALD, PFKP, PTPRN, TAFA4, MYH10, RAB3B, PLB1, STXBP1, MAP2, TBL1XR1, PAICS, NEURL1, PLPPR4, CHST9, SRSF12, SYNPO, TPH2, BANK1, NOL4, CELF6, GDA, SKP2, SNTG1, ZNF365, GYG1, SLC2A12, CAMK2N1, DHRS12, TMEM108, RSRC1, ANKS1B, PEG10, KLHL3, A1BG, CFAP276, SCD, RORB, UPB1, OXGR1, TAGLN3, NKX6-1, SIM1, CRIP2, ISL1, EIF5, TFEB, RFX2, DGKH, CDKN1B, EMB, GRAMD1B, MCF2L, SLC16A9, BDH1, DZIP3, INPP4B, APC, DSCAM, RNF150, RTTN, CCDC6, VIPR1, C2orf81, TMEM132D, FAM171B, NME9, NFE2L1, ZNF483, SMCO3, IKZF4, FGF12, WDR17, EGR4, SVOP, SYT13, CDK5R2, ANXA6, PRSS3, PRRT3, LSAMP, ZNF660-ZNF197, GPR148, KCTD19, NCOR2, SETD7, TMEM200A, ELOVL5, TRIM2, SLC12A5, EDIL3, PPP4R4, ITGB1, PFN2, SLC8A3, PCBP3, APBB1, DCBLD1, FAM135A, TCAF1, BEX1, KCNH6, COMMD9, ITGAE, KCNC2, ARSB, WSCD2, CTNNA2, SLC7A14, CACNA1D, NLGN1, RUFY3, TMPRSS12, ASCL2, STK33, FAM47E, FMN2, FAM167A, NUPR2, LYSMD2, EFCC1, SYT4, ENO2, UBE2QL1, EFHC1, MTCL3, CACNG5, LIPG, ENAM, PNMA2, GNG2, MACROH2A2, ABCG1, KIF5C, LRRC74B, ADAM22, DCTN1, ABR, SLC29A4, MARCKS, LRCH3, SCML4, ST8SIA3, HEPACAM2, CTNND2, PPP2R1B, BICD1, PDE1B, GRAMD2B, TRIM9, GPR150, TIGAR, PDE3A, CD200, SH3GL2, PROX1, SPC25, GLIS3, QPCT, SLC38A4, TMEM168, A1CF, SLC4A10, ATRNL1, MARCHF1, MAST1, ACOT11, SPAG6, ORAI3, ADAP2, SLC22A17, FSTL5, RSPH9, BAG3, IGFBPL1, VOPP1, CDH6, SCNN1A, TMEM63C, GPR68, TBC1D30, FAM13C, GSE1, AMPD3, GET1-SH3BGR, PRKCH, PDXK, CLGN, ZSCAN1, DGKZ, GPR75-ASB3, ROBO2, RIPPLY2, B3GALT5, SPIRE1, TACC1, LRRC34, FRY, FADS2, KSR2, TENM4, ATG7, F10, SNAP91, CNRIP1, VWDE, C4orf51, CNTN4, IARS1, ESRRG, PDE10A, DNPEP, CNMD, GNAO1, MAGI1, PCSK2, CNNM1, FAM133A, CDKL1, ACVR1C, OPTN, CHN1, SERTM1, ZSWIM2, TCF4, DZIP1, CYYR1, SLC22A4, PTPRM, TMEM179, ABLIM2, ZBTB20, GMPR, TTLL6, WNK3, TMEM163, ST18, MARK1, SPTSSB, SCN8A, RFX6, SLCO5A1, CELSR3, ACVR1B, CFAP95, QDPR, NRXN1, NACAD, AARD, SERP2, CAMK2B, ID4, PDE8B, MMP16, MAP1A, MTNR1B, TCF12, ARMCX4, AHNAK2, MED12L, SYT17, ZNF395, CHGB, CRMP1, PCDH17, CACNA2D1, PRMT2, GALNT13, STMN2, RTL5, MCC, XKR7, JAKMIP2, FBXW7, KIAA0319, DMXL2, BCL2L10, FRRS1L, BICDL1, GAD2, CMIP, MFSD6, ATP1B1, SHISAL2B, CNTN1, CRADD, RASGEF1A, CASTOR1, B4GALNT3, SNCA, GRIA2, TTC39C, ENPP2, SCGN, MICAL1, SLC35F2, BAIAP2, ABI2, TRIO, DIRAS2, EPB41L3, RBM5, BBX, SPAG16, PPM1H, LMNTD1, ADGRG1, ANKRD29, SCHIP1, SNAP25, NIM1K, DSCAML1, KCNQ1, FBXO41, AK5, KCNB2, KIF3C, SYT14, RGS22, FYB2, AVPR1B, TPCN1, TSPAN12, CNTN5, PLAC8, C14orf132, MAP6, ALPK3, RFFL, CDH10, KCNA5, CTBP2, DHRS2, DNAH12, ABCC9, MAP1B, CDH22, NR0B1, SLC6A6, BTBD17, SOBP, PSD3, SEMA4B, NEDD4L, MYO3A, PPARGC1A, FEV, MAPRE3, SCN3B, PHYHIPL, KIRREL3, ATAD3C, ELAVL4, CPLX2, RSPH14, TPST1, HMGCLL1, BICC1, NANOS1, TENM2, FHOD3, GLIS2, EIPR1, PNOC, GRP, AACS, PPP1R14C, PALM2AKAP2, CADPS, EFNA5, EVL, CHD7, KCNJ6, GPRIN1, VAV3, FEZ1, PRMT2IP, NPAS4, PPP2R2C, ITGB5, PCSK1, LNX1, MDH2, LMO2, SYNE2, KCNH7
Column: CTM2-14-e1595-s005.xlsx-subcluster_promoter_genes-Cluster_6

Paper: PMC10905544 (part 1 of 3)
